Paper: PMC12122699
Source: Rummagene, which extracts columns of genes from supplementary tables. Genes are given as human symbols even where the study used another organism, and not in the table's order.

Column: 41598_2025_Article_3226.nxml-Table_2-Gene
Genes (17): ACSS1, ANXA6, ASAH1, BCKDHA, BCO2, CRYAB, DNAJC30, HEBP2, MRPL37, MT-ND1, MYH7, PLBD1, PRDX3, PRDX6, RPN1, TM7SF2, ZNF880

Column: 41598_2025_3226_MOESM3_ESM.xlsx-Sheet_1-Gene
Genes (181): ABTB2, ACAA2, ACAP3, ACSL1, ACSS1, ADAMTSL5, ADPRHL1, AGPAT2, AIP, AKAP13, ALDH9A1, ANKRD2, ANXA6, ANXA7, ARHGEF17, ASAH1, ATN1, ATP5IF1, BAG6, BCKDHA, BCO2, BLVRB, BSG, CALCOCO2, CASQ2, CAVIN3, CD34, CHCHD2, CKM, COL21A1, COL6A1, COL6A2, COQ9, COX6A1, CPT1B, CRELD1, CRYAB, CSNK1D, CSRP3, CTTN, CWF19L2, DDT, DGKG, DGLUCY, DIDO1, DMPK, DNAJC30, DNAJC4, DOCK6, DPY19L2, ECHDC2, EGLN2, EIF5B, EMC10, EMILIN1, FAM234A, FAT1, FBLN2, FBXO40, FBXO42, FGF12, FHOD3, FITM2, FRG1, FTSJ3, GADD45GIP1, GALNT18, GCC2, GEMIN8, GMPR, GOLGB1, GOLIM4, GPC1, GRK5, GRN, GUK1, H1-2, HABP4, HADHA, HADHB, HEBP2, HECA, HLA-C, HSPB6, INTS4, ITGA7, JAGN1, KANK2, KIF1C, KIF4A, LDB3, LGALS3BP, LHFPL6, LIMCH1, LIN9, LMO7, LYAR, MAP4, MAST2, MCRIP2, MDFIC, MRPL19, MRPL37, MRPL45, MRPL57, MTUS2, MUL1, MYH11, MYH7, MYH7B, MYOM2, MZT2A, NEBL, NEIL1, NES, NIPSNAP3B, NOL10, NRAP, OBSL1, OSTF1, PALMD, PCDH12, PDAP1, PDE4DIP, PDGFRB, PEBP4, PI4KA, PKP2, PLBD1, PLIN4, PPP1R3F, PRDX3, PRDX6, PTGFRN, PTPRM, PXDNL, RASD1, RBFOX1, RBL2, RBM20, RERE, RPN1, RSL1D1, SOBP, SPEG, SPEN, SPRYD7, SRRM1, SRRM2, SVIL, SYF2, SYNGR2, SYNPO, TACC2, TGM2, THBS4, TIMM23, TLN1, TM7SF2, TMC6, TMEM120A, TMEM186, TNS1, TRAK2, TRIM63, TRPC4AP, TSPYL4, TSSK4, TSTD2, TTN, UTP11, VEGFA, VTI1B, VWF, XAB2, XIRP1, ZC3H13, ZFPM1, ZNF292, ZNF511, ZNF880

Column: 41598_2025_3226_MOESM3_ESM.xlsx-Sheet_1-SYMBOL; 41598_2025_3226_MOESM3_ESM.xlsx-Sheet_1-HGNC_ID
Genes (185): ABTB2, ACAA2, ACAP3, ACSL1, ACSS1, ADAMTSL5, ADPRHL1, AGPAT2, AIP, AKAP13, ALDH9A1, ANKRD2, ANXA6, ANXA7, ARHGEF17, ASAH1, ATN1, ATP5IF1, BAG6, BCKDHA, BCO2, BLVRB, BSG, CALCOCO2, CASQ2, CAVIN3, CD34, CHCHD2, CKM, COL21A1, COL6A1, COL6A2, COQ9, COX6A1, CPT1B, CRELD1, CRYAB, CSNK1D, CSRP3, CTTN, CWF19L2, DDT, DGKG, DGLUCY, DIDO1, DMPK, DNAJC30, DNAJC4, DOCK6, DPY19L2, ECHDC2, EGLN2, EIF5B, EMC10, EMILIN1, FAM234A, FAT1, FBLN2, FBXO40, FBXO42, FGF12, FHOD3, FITM2, FRG1, FTSJ3, GADD45GIP1, GALNT18, GCC2, GEMIN8, GMPR, GOLGB1, GOLIM4, GPC1, GRK5, GRN, GUK1, H1-2, HABP4, HADHA, HADHB, HEBP2, HECA, HLA-C, HSPB6, INTS4, ITGA7, JAGN1, KANK2, KIF1C, KIF4A, LDB3, LGALS3BP, LHFPL6, LIMCH1, LIN9, LMO7, LYAR, MAP4, MAST2, MCRIP2, MDFIC, MRPL19, MRPL37, MRPL45, MRPL57, MT-CO2, MT-CYB, MT-ND1, MT-ND2, MTUS2, MUL1, MYH11, MYH7, MYH7B, MYOM2, MZT2A, NEBL, NEIL1, NES, NIPSNAP3B, NOL10, NRAP, OBSL1, OSTF1, PALMD, PCDH12, PDAP1, PDE4DIP, PDGFRB, PEBP4, PI4KA, PKP2, PLBD1, PLIN4, PPP1R3F, PRDX3, PRDX6, PTGFRN, PTPRM, PXDNL, RASD1, RBFOX1, RBL2, RBM20, RERE, RPN1, RSL1D1, SOBP, SPEG, SPEN, SPRYD7, SRRM1, SRRM2, SVIL, SYF2, SYNGR2, SYNPO, TACC2, TGM2, THBS4, TIMM23, TLN1, TM7SF2, TMC6, TMEM120A, TMEM186, TNS1, TRAK2, TRIM63, TRPC4AP, TSPYL4, TSSK4, TSTD2, TTN, UTP11, VEGFA, VTI1B, VWF, XAB2, XIRP1, ZC3H13, ZFPM1, ZNF292, ZNF511, ZNF880
